Paper: PMC5435337
Gene lists read by software from the paper's tables and supplementary files (Rummagene). Names were converted to human gene symbols, whatever the organism studied; row order is not kept.

Column: pone.0177852.s001.docx-0-Gene
Caption: RES animals compared to ADLIB treatment. Further details of these genes are provided in **S1 Table**  Genes differentially expressed in rumen epithelium of Holstein Friesian bulls (n = 10) following a 125-day period of restricted feeding at the end of Period 1 relative to ad libitum-fed controls (n = 10).(DOCX)  Click here for additional data file
Genes (62): ALOX15B, ALOX5AP, ANGPTL1, BEX2, BFAR, BMPR1B, CCDC8, CCSER1, CD302, CDH2, CHPT1, CIRBP, CRYAB, DHX58, DSG1, DUSP6, ELF3, FCER1A, FERMT2, GAN, GMDS, GPAT3, GPR143, H2BC15, H2BC5, HERC3, HSPA4L, HSPB8, HSPH1, IL17A, INPP4B, IRAG2, KCNE4, KIAA1755, LBP, LGALS4, LRRC66, MRC2, MTUS1, NAT9, NR4A1, NTRK2, PAMR1, PANK3, PGCKA1, PGM5, PIK3C2G, PRDX6, RAB20, RBM3, SATB1, SCUBE1, SHROOM1, SNRNP25, SOCS2, TGM2, TMEM145, USP20, WNT2B, YOD1, ZC3H12A, ZCWPW1

Column: pone.0177852.s002.docx-0-Gene
Caption: Period 2 compared with Period 1. Further details of these genes are provided in **S2 Table**  Genes differentially expressed in rumen epithelium of Holstein Friesian bulls (n = 10) following a 55-day period of re-alimentation and compensatory growth in Period 2 relative to animals fed a restricted diet for 125 days at the end of Period 1(n = 10).(DOCX)  Click here for additional data file
Genes (408): A2M, AADACL3, AASS, ABI3BP, ACAD9, ACADVL, ACKR4, ACOT7, ACOT9, ACP3, ADAMTS4, ADCY5, ADIRF, AHSA1, AIG1, AKR1C3, AKT1S1, ALDH1A2, ALDH2, ALOX15B, AMDHD2, AMPD2, ANGPT2, ANGPT4, ANGPTL1, ANPEP, ANTXR1, AP4B1, APMAP, APOE, APTX, ARSK, AS3MT, ASPN, ATP5MC1, BAG2, BAG3, BCL6, BDKRB1, BEX2, BMAL1, BMP2, BMPR1B, BMX, BPHL, BTC, C5AR2, CA13, CA5B, CABCOCO1, CACNA1G, CACYBP, CAPG, CCDC8, CCL19, CCL20, CCNB2, CCNF, CCSER1, CCT2, CD300LG, CD302, CD3G, CD59, CD63, CDH2, CEP97, CH25H, CHI3L1, CHI3L2, CHORDC1, CHP2, CHPT1, CIRBP, CKM, CLDN23, CLEC3B, CLPB, CNN3, COL12A1, COL4A1, COL4A2, COMTD1, COX10, COXFA4L2, CPZ, CRYAB, CTSB, CTTNBP2, CXCL12, CXCL17, CXCL2, CXCR4, CYBA, DGAT2, DHRS11, DHRS12, DHRS9, DHX58, DLX3, DNAJB4, DOCK3, DPP9, DPY19L1, DSG1, DUOX1, DUT, DYRK3, EDAR, EDN3, EFEMP1, EFS, EHHADH, EIF4G2, EIF4G3, ELF3, ELL2, ELOVL4, EMG1, ENG, ENPEP, EPB41L3, EPS8, ETFDH, ETNPPL, FADS3, FAM107B, FAM3B, FARP1, FAT4, FBP2, FBXO17, FBXO47, FCER1A, FDFT1, FERMT2, FGD2, FGFR2, FKBP4, FOXN1, FOXP4, FRRS1, FUT2, GABARAPL1, GABBR1, GALNT16, GALNT8, GAS2L1, GCLM, GFPT2, GHR, GINS2, GK5, GLB1, GLIPR1, GLP1R, GNAL, GPAT3, GPC3, GPR143, GPRC5B, GPSM2, GSPT1, GSTM1, GSTM4, H2AC6, H2BC17, H2BC5, H4C11, H4C14, HABP4, HAUS4, HERC3, HLCS, HMCN1, HMCN2, HMGB2, HPGD, HPSE, HSP90AA1, HSP90AB1, HSPA4L, HSPA8, HSPB1, HSPB8, HSPD1, HSPE1, HSPH1, ICA1, ID2, IGFBP5, INTS3, IRAG2, ISL1, ISLR, ISM1, ITGA8, ITGB2, ITIH5, KAT2A, KCNC4, KCNMA1, KCNMB1, KHDRBS3, KIF20A, KIF21A, KIF4A, KPTN, KRT14, KRT75, KRT78, LGALS3, LIMCH1, LIX1, LMOD1, LOX, LPL, LRRC1, LRRC3B, LRRC66, LTA4H, LYPD6, LYRM1, LYZ, MAB21L4, MAL, MAOB, MARCKS, MAST2, MCOLN1, MCRIP2, MDN1, ME2, METTL23, MIA, MMACHC, MMP13, MMP2, MMP28, MND1, MOG, MRC2, MSS51, MT-ND5, MT-ND6, MTHFR, MTSS1, MTUS1, MX2, MYLIP, MYO18B, NAA50, NABP1, NDRG2, NID1, NIPSNAP3A, NOPCHAP1, NQO2, NR3C2, NRG1, NTRK2, OCLN, OSBPL9, P2RY1, P2RY2, P4HA1, P4HA2, PAFAH1B3, PALM, PAM, PAMR1, PARD6A, PCDH12, PCDH7, PCOLCE2, PDE6C, PDGFA, PDGFC, PDK4, PER1, PGCKA1, PIBF1, PIK3C2G, PLA2G4F, PLBD1, PLCG2, PLCH1, PLVAP, PLXDC2, POSTN, PPID, PPP3CC, PRAG1, PRC1, PRCC, PRDX6, PRKD1, PROCR, PRSS22, PRSS35, PSD, PSPC1, PTPRS, PYURF, QPCT, R3HDM1, RAB20, RASA4, RB1, RBM3, RBP2, RCAN2, RELN, RENBP, RGS1, RIBC1, RMND5B, RNASE1, RNASEH2A, RNASEL, RNASET2, ROBO4, ROR2, RORC, RPL36A, RPS3A, RRP1B, RTP3, RUNX2, S1PR1, SAT1, SATB1, SBSN, SCARA5, SCCPDH, SCIN, SDK2, SERPINH1, SFRP2, SFTPC, SGSH, SH2D4A, SH3BGRL, SH3PXD2A, SHROOM1, SIK2, SKIL, SLC1A5, SLC22A17, SLC25A15, SLC25A26, SLC30A6, SLC46A3, SLC4A7, SLC6A9, SLC9A1, SLITRK6, SMAGP, SNRNP25, SOCS2, SPA17, SPAG5, SPATA7, SPATS2L, SPC24, SPON2, SPRED1, SQOR, SRPK2, ST3GAL4, STAB1, STIP1, STYX, SUGCT, SYNGAP1, SYT3, TANC1, TBC1D2, TDRD7, TGFBI, TGM2, THAP2, THBS2, THBS4, THOP1, TM7SF2, TMEM119, TMEM131, TMEM131L, TMEM144, TNS4, TRIP10, TSSK1B, TSSK2, TTC9, TTR, UBE2L6, USP20, USP40, VCAM1, VNN2, VWA1, WNT5A, YOD1, ZC3HAV1, ZCCHC17, ZCWPW1, ZNF385A
